Source: Rummagene, which extracts columns of genes from supplementary tables. Genes are given as human symbols even where the study used another organism, and not in the table's order.

Genes (7): C9 C7 C3 C4A C5 C2 C6
Column: main.pdf-4-Unnamed_0

Genes (7): CENPX ACKR2 USE1 DIO2 DIO3 UBA7 MAB21L3
Column: main.pdf-5-Unnamed_0

Paper: PMC10336401
